Paper: PMC5610952
Source: Rummagene, which extracts columns of genes from supplementary tables. Genes are given as human symbols even where the study used another organism, and not in the table's order.

Column: cr6b00801.nxml--members
Caption: JmjC KDMs subfamilies, including their alternative names and reported substrate specificities, are summarized in **Table 2**  KDM Subfamilies, Their Alternative Names, and SubstratesKDM2AKDM2BKDM7AKDM7BKDM7CKDM3AKDM3BJMJD1CKDM4AKDM4BKDM4CKDM4DKDM4EKDM5AKDM5BKDM5CKDM5DKDM6AKDM6BKDM6C
Genes (20): JMJD1C, KDM2A, KDM2B, KDM3A, KDM3B, KDM4A, KDM4B, KDM4C, KDM4D, KDM4E, KDM5A, KDM5B, KDM5C, KDM5D, KDM6A, KDM6B, KDM7A, PHF2, PHF8, UTY
